Paper: PMC6813112
Source: Rummagene, which extracts columns of genes from supplementary tables. Genes are given as human symbols even where the study used another organism, and not in the table's order.

Column: 13075_2019_1999_MOESM2_ESM.xlsx-Table_S3-GeneSymbol
Caption: low BH-FDR levels (775 genes at BH-FDR < 0.05) in C1, but not in C**2**  Additional file 2: Tables S3-S6
Genes (33): C1QA, PROK2, TRPM6, CA4, MMP9, ARG1, SERPING1, TGM3, IGLL5, MANSC1, F5, JCHAIN, PI3, MGAM, BATF2, MS4A1, ADM, EPSTI1, PGLYRP1, ANPEP, SLC26A8, ANXA3, MZB1, REPS2, TMEM88, FCRLA, CYP4F3, KAZN, ABCA1, SULT1B1, FCAR, IL1R1, MAK

Column: 13075_2019_1999_MOESM2_ESM.xlsx-Table_S5-GeneSymbol
Caption: low BH-FDR levels (775 genes at BH-FDR < 0.05) in C1, but not in C**2**  Additional file 2: Tables S3-S6
Genes (96): DSC2, S100A12, PYGL, BTNL8, IL1R2, AOC2, CAMP, PI3, VNN1, DGAT2, GLT1D1, MCEMP1, SLPI, AOC3, DYSF, WDFY3, TNFRSF10C, ARG1, LIN7A, LTF, MME, TNFRSF9, TREM1, KRT23, IRAG1, PLIN5, MGAM, CHI3L1, LGALSL, HCAR2, PTGS2, AQP9, QPCT, CDA, S100P, CEACAM4, CLEC4D, CYP4F3, REPS2, ANXA3, PGLYRP1, PADI4, CEACAM3, MMP9, TNFAIP6, HCAR3, NLRP12, STEAP4, DOCK5, NAMPT, PROK2, FPR2, SLC8A1, C5AR2, ALPL, KREMEN1, IL1R1, SLC26A8, PLB1, FPR1, LSMEM1, BASP1, SEPTIN5, LRG1, WLS, CA4, SIPA1L2, LRRC4, CMTM2, FCAR, ACSL1, SLC22A4, B3GNT8, MANSC1, C5AR1, TCN1, CCNJL, MTARC1, SIGLEC5, TRPM6, PLIN4, MAK, LMTK1, SLC11A1, KAZN, HRH2, CRISPLD2, FOLR3, ROPN1L, LCN2, ANPEP, TGM3, HAL, CACNA1E, ADM, PANX2
